Paper: PMC9520667
Gene lists read by software from the paper's tables and supplementary files (Rummagene). Names were converted to human gene symbols, whatever the organism studied; row order is not kept.

Column: fimmu-13-948615.nxml--Symbol
Caption: nodes, score 3.0, Figure 3E . A total of 27 Hubgenes are displayed in **Table 3**  The 27 Hubgenes of three clustersIL1RNPROS1SERPINE1CLUEGFRNRGNNT5ENLRP3TIMP1CCR3CCR2IL33TGFB2ANGPT1IGF2PPBPVEGFAIL4MMRN1DLG4IL1BLCN2CD24TLR4CD44PVALBTLR2
Genes (27): ANGPT1, CCR2, CCR3, CD24, CD44, CLU, DLG4, EGFR, IGF2, IL1B, IL1RN, IL33, IL4, LCN2, MMRN1, NLRP3, NRGN, NT5E, PPBP, PROS1, PVALB, SERPINE1, TGFB2, TIMP1, TLR2, TLR4, VEGFA

Column: Table_1.docx-0-Symbol
Caption: respectively ( Figure 3A ). A total of 94 target genes are shown in **Supplementary Table 1**  Click here for additional data file
Genes (92): ABCA1, ACACA, ALDH1A1, ALDH2, ANGPT1, ANKRD50, ARFGAP1, BACE2, BST1, CA2, CA8, CCR2, CCR3, CD14, CD200, CD24, CD36, CD44, CDA, CFB, CLU, CNR1, CST3, CYP1B1, DAPK1, DLG4, DNAJC6, DNM3, EGFR, ELOVL7, FKBP1A, GJB2, GLA, GPX1, GRN, GSTT1, HFE, HNMT, IGF1R, IGF2, IL1B, IL1RN, IL33, IL4, KCNIP4, LCN2, LRP1, LYPD5, MEFV, MGLL, MMRN1, MS4A6A, NFE2, NLRP3, NR4A2, NRGN, NT5E, NUCLEOLIN, P2RX1, P2RX5, PCNT, PGLYRP1, PPBP, PPP3R1, PROS1, PVALB, RGS10, RNASE1, RNF11, RTN1, SCD, SEMA5A, SERPINE1, SIRPA, SLC11A1, SLC2A9, SLC45A3, SLC6A4, SLC8A1, SNCA, SOD2, SYBU, TAL1, TEF, TGFB2, TGM2, TIMP1, TLR2, TLR4, TPM1, VDR, VEGFA
